Source: Rummagene, which extracts columns of genes from supplementary tables. Genes are given as human symbols even where the study used another organism, and not in the table's order.

Genes (1009): RNF185, GUCY2C, TSPYL1, LRRK1, STX7, TCEAL8, PEBP1, POLR2H, CHDH, FMR1, MOV10, CA3, LHFPL2, RRAGD, SMYD3, GCNT2, DNAH11, ANXA9, HERC6, USP2, ALPK1, ACADM, DENND5B, ZSWIM1, LEAP2, SLC19A3, MRPL33, FUOM, PDZD11, OGG1, COL4A2, C1orf115, COX15, GYG1, LRRC37B, SLC17A1, USP30, LGI4, CYP4V2, BAIAP2L2, TLE3, RNF7, DNAJC19, ZNF557, RELL1, PLS1, ACVR2A, NIPSNAP1, SLC30A1, ZFYVE26, SPAG9, FUNDC1, FGF12, N4BP2L1, BNIP3, COX7B, RPS12, SLC5A12, MPND, KLHL31, CCDC32, ZNF404, MYO1A, NABP1, CD2AP, YAE1, CASP10, BRK1, AGPAT1, STRADB, FXYD3, LRG1, OIT3, ZNF559, PEX3, R3HDM2, ALG6, RPL22, NHLRC3, EPS8, MYLIP, SMIM2, SYTL3, SLC38A6, GSDMB, HDDC2, RBKS, EEF1B2, ENO1, PLD1, PTPRE, SUMO1, CASP4, ALDH6A1, PAG1, P2RX4, CCDC51, ZNF300, BTNL8, IL32, ERAP2, SLC26A2, ZNF738, SLC5A1, CDCA3, DNAJC22, PNPLA4, ZNF827, MINPP1, RPL31, SRBD1, DHDH, LY75, ENPP5, UBE2Q1, DNMT3A, PLAAT4, CEP43, NUDT2, MTA3, CHCHD5, MTIF2, MBOAT1, MYLK, HAX1, ZNF264, SLC37A4, PBLD, ARL5A, PFKFB4, RTF2, IFIT2, SLC6A4, APOL2, PDLIM2, PANK1, CREB3L3, CD36, WASHC2C, TMT1B, TMCO4, DNASE1L3, BTBD9, PDZK1, RPL34, RBM4B, DCAF16, PLIN2, SOX6, APOBEC3F, LRRC58, RPL19, ASAH2, MAOA, C19orf12, UBE2B, CASP8, PRDM4, MAF, RTN4, SERTAD2, HFE, MUC3A, NEURL3, ATP6V1D, GTF2H1, ATP5F1A, NR1H4, MORN4, RPS13, ZNF141, C17orf78, APOOL, RND3, COQ5, BTN3A3, HLA-DMA, STAB2, SULT1A1, HOOK1, RUNDC3B, PMP22, ZNF714, EZR, GPR37L1, IL6ST, DMXL2, TMBIM4, RPS27, POFUT1, IFNAR2, SYS1, ATP5MK, CDS1, MORN2, AFG1L, PPCS, GBP1, DERA, ATF7IP2, GUCA2A, FAM168A, PCYT1A, TAP2, RNF5, SHOC2, RPS27L, NAT8, C3orf85, FNIP1, RAB19, ARK2N, CHP2, RAB8B, ANKRD12, TMPRSS3, ABAT, C4orf33, NDUFA1, KLHL12, PHRF1, ATP6V1B2, ELF1, TIAL1, GIT2, ARV1, DTX3L, MGAT4A, LGALS2, ZNF528, ARHGAP18, ALDOC, TINAG, ACTB, TNFSF10, APOBEC3A, PMFBP1, MTCH2, SLC3A1, UQCRQ, MERTK, LMO4, GLMP, ADGRG7, SRGAP2, DDC, SLC28A1, PLCB3, IFI27L2, TCEAL9, MCUR1, PRDX3, SYNRG, PRR13, TRIM14, IRF1, PRUNE2, NHSL1, FAM204A, PGRMC2, SLC60A1, NDUFB1, C17orf75, PIAS2, TMEM144, MED28, ECI2, UBE2L6, MOGAT2, TMEM171, SLC5A9, AQP3, UGT8, CIRBP, NDUFB3, RNF207, RAB37, NEDD4, SNX30, LCORL, TPI1, PIK3R1, SYNJ2BP, CYP2B6, PDZK1IP1, CCDC122, IFIT5, LRRC75A, HIBCH, APH1B, KIF13B, CCDC167, ARPIN, SPATS2L, SORBS1, GMCL1, CYP4F2, MCCC1, MRPS14, MOSPD2, RPS27A, LAMTOR4, APOL1, INSR, PPM1A, CALR, P2RY1, RNF20, GTF2H5, AGBL2, MS4A10, ARL14EP, KLHL5, C1orf56, AKAP19, DEGS1, SYAP1, PIP5K1B, RNF149, APOBEC3C, SMIM8, OLA1, SNX24, TMEM141, IKBKE, A1CF, ATP6V0E1, ARLN, SLC25A5, SLC17A3, CYP2C19, AAK1, CCL15, NCOA1, FLCN, SNX27, DCLRE1A, RCOR3, RALGPS1, PPARA, CCNG1, MRPS33, GSTK1, PHPT1, IFNGR1, KHK, VAMP5, COX7A2L, ZFP91, SUCO, EXOC1, EDF1, GSTA1, FGGY, PHKB, ENTPD5, PTRHD1, ABRAXAS1, KIF3B, RCAN1, APOBEC3B, TRIP12, LRRC19, SP100, AGFG1, GPD1, PRLR, HSDL2, SMIM7, RPS28, BBS9, ANKRD40CL, COQ10A, ACADSB, TAOK3, CPPED1, TMEM37, ZG16, CYP27A1, LRPPRC, DAB2, SMPD3, OTC, TRPV1, RNF19A, TBCA, UBA5, OCIAD1, MED18, OSBPL1A, EXOC6B, COMMD2, GRAMD2B, HAAO, SUSD6, RAD51B, C2orf42, MYRFL, BLTP3B, STIM1, APOBEC1, G6PC1, LZIC, VPS35, RAP1A, ASPA, TMEM126A, TXN2, BTN3A2, CYP2J2, MBD5, DCPH1, AQP12A, ENSA, CPT1A, GATB, ANKMY2, MYL9, CAMTA1, FABP6, TPRKB, ORC3, CNKSR3, APOM, SELENOP, LRRCC1, TPRN, UBTD2, KDM3A, ACSS1, DAB1, AFP, PAX8, LRRC1, MTMR2, SMLR1, ANKRD49, MAOB, HLTF, CAPN11, FLVCR2, GIMAP2, DNPEP, ZNF439, XYLB, BIRC3, SEC31A, LARGE1, UACA, ITSN2, ZNF292, TTC27, XDH, NAMPT, COX6A1, ERBIN, TMEM116, TMEM220, PREPL, MARVELD2, CCDC152, DDIT3, AKR1B10, PVR, EIF2S3, TM4SF20, CYFIP2, INPP5J, GABPB2, C3, SLC5A11, POU2AF3, CAP2, GIPC2, ENPP4, GNPDA2, SLC23A1, LRRC40, CASP6, FERRY3, CATSPER2, PHEX, LIN54, LACC1, GABARAP, COPZ1, GATM, NDC80, WDR20, CALM2, CYP2C9, GCNT4, DZIP3, TMEM18, SPATA6, PDE6A, ALDH1A1, H1-0, LANCL1, NR3C2, TSPAN7, LASP1, MGST3, ZC2HC1C, ANKRD31, PI4K2B, RPL24, HMGCS2, SLC15A1, FAM111A, SDHD, GALT, NRIP1, SLC28A2, PPCDC, SGMS1, MS4A8, BTNL3, ATP6V1E1, NDUFS4, COX5B, CCL20, SLC25A20, BBX, BTBD8, HIGD2A, RGL1, CCDC121, EPPK1, PANX1, FBXO8, C5orf15, NDUFC1, ELOB, MACIR, HHLA2, PDE8A, SP110, IFIT3, HSPB3, ATPAF1, CYP3A5, RRAGC, FAM228B, CDKAL1, ACOX2, GRB10, TRAPPC1, FAM114A2, IYD, HAVCR1, CTDSPL2, IFIT1, HMGCL, MICAL3, COMMD6, TMT1A, CHIC1, DHRS11, COMMD9, GSTA2, CFAP36, ACTR6, PDCD10, TRIM63, ZNF610, JUN, TRIM32, LIPT1, HMCN2, RIGI, CHKA, HMOX1, LDAH, AQP11, SKA2, PPP1R3B, RPS25, RTP4, PCDH7, NUDT7, WASHC4, ADAMTSL5, RPS29, SULT1A2, PSME1, BTN2A2, TCTN2, NSMCE1, MARVELD3, COX7A2, SLC8A1, SLC7A7, STK17B, NR1I3, PKP2, RFC5, PLA2G4E, TMCO1, LGALSL, ECM2, COMMD3, CUBN, LYPLAL1, ELOVL7, WDFY3, MSRB1, NDUFB4, HSD3B1, UNC93A, DBP, PDK1, MOSPD1, METTL14, POLE4, PRDM5, MMP20, CDC14A, MYO1B, UGCG, PHOSPHO2, CTDSP2, AMOTL1, ZSWIM8, APOL6, CASP5, DST, COX7C, CLIC5, PIGM, IQGAP2, WDR19, VSNL1, NCEH1, ARPC3, AP3S1, CACHD1, AK2, SPG21, MIA2, MICOS13, CAMK2N1, STC1, ZDHHC6, LAMTOR1, CHPT1, N4BP2L2, DPCD, RIBC1, LPXN, AFDN, DR1, THAP5, CYP2U1, AIG1, SELENOI, TLR3, OXA1L, OPTN, FABP2, CNOT11, NAA38, SACK1F, ACY1, ENTPD7, ABRACL, SLC51B, REEP6, RNFT1, CBR1, MIX23, ELOVL3, PI4K2A, SUCLG1, RTCA, TLK1, SLCO4C1, PARM1, PRTFDC1, DHFR, GAREM1, NFU1, GDA, DBI, SPTLC3, UBL5, TRIM2, BABAM2, METTL27, EXOC6, EXOC4, TEP1, SLC11A2, HADH, NHERF1, MTFR1L, RBMS2, IDNK, THRB, MRO, RNF115, PDGFC, HACE1, WDR54, PPIP5K2, MPI, SLC36A1, UFC1, FMO4, HSD3B2, B4GALT6, PHLPP2, MAX, SULT2A1, ALDH9A1, CD244, PHYKPL, FOXD1, PPIP5K1, DGAT2, ANKRD29, VPS26C, TBX10, GRK3, NPAS2, DDAH1, ST13, SVBP, LRRC23, PEPD, MXI1, AGPAT3, DNPH1, HNF1B, SMAP2, SAT2, CYP1A1, ZNF138, NBDY, CDKN2C, WDR31, SMYD4, ABCB7, TRAK2, ZNF608, BLNK, GABRA2, DUSP19, STK36, APOC3, SETBP1, SCRN3, EGFR, TNFAIP3, SLC7A9, PIPOX, CA1, BTN3A1, IGBP1, PNPLA1, TSPAN31, FAAH, VPS41, NR5A2, EPB41L4B, CWC15, SLC30A4, BDH2, SCAPER, AMZ2, RPL35A, CHURC1, SHLD2, DAPK2, CDS2, TMEM92, SNX3, CIART, NDUFB7, GALM, BORCS7, CTIF, IFIH1, HNF4G, CRYZL1, CASK, PRDX2, CIRSR, CHMP3, PCK2, SECTM1, ABCB1, RMND1, ACSF2, LRIG2, SGK2, CEP162, ELAC1, ENOSF1, GLRX, SDHB, QPRT, POLQ, NDUFB5, DNASE1, PDCD4, YES1, MGAM, ELAPOR2, USP16, LIMA1, ME2, MLLT3, SNX12, MUC13, AMOTL2, RARS2, CFAP68, ANP32E, SPOP, ATF6B, PTEN, GNA11, RPL37, ATP5MC3, MDH1, TRAPPC2L, PFN2, RBM39, ACE2, FRMD1, KRABD4, IRF8, FAM47E, ISX, DYRK2, SMDT1, TGM2, RBM47, ATP6V1C1, RFLNB, LGALS4, WDSUB1, CKMT1A, ALPK2, ATP5ME, NAT2, ADPRM, TLCD2, HINFP, NREP, SGK3, ACTG1, BPHL, EPHX2, TMEM69, CNTRL, NSL1, IGSF23, RAP2B, TRMO, FYCO1, RAB38, RPAP2, B4GALNT2, TTC22, ANKRD55, RAB29, CDK20, MMADHC, OMA1, SIPA1L3, CCL28, ADAR, SMC3, KBTBD4, ARL15, FLVCR1, FOXN3, ACOT7, PAK1, IDH1, CAPN13, H1-10, DECR1, MYH14, SHPK, UGP2, GPR160, PCSK5, UQCR10, CCNL1, RABL3, MAP3K13, RPL11, RNF121, ACO2, NFRKB, RBP2, PLOD2, GLS, MAP3K1, GFER, TMEM256, COX8A, GCNT1, FMO1, TUBAL3, HPF1, FAAP24, ZNF436, TFEC, TRIM22, ATP5MC2, ZNF333, HAVCR2, RNF181, SLC17A4, SERPINB9, ZSCAN26, CDK19, IFT46, AK4, GLB1L, EFR3A, CENPC, PHGR1, STX3, TAP1, DIPK2A, GLTP, CISD2, CBX6, BLOC1S2, NUDT12, CREB5, PALS1, RNF213, RXRA, WSB2, NAAA, SLC47A2, ATP5MG, LIPC, XRN1, SPPL3, SLC16A10, EEF2K, CEP350, SMAD3, B4GALT5, PPP1R3E, ABCG2, PGAM1, IFT88, ANKS4B, ZFAND3, HEXD, JKAMP, LGALS14, ANXA4, IFNGR2, DUSP5, INO80D, TMEM98, TOMM7, ZBTB3, FTL, PLA2G12B, PAFAH2, ETFRF1, GORAB, PIGB, SLC40A1, ESPN, MED7, ATP1A1, RGS3, SLC25A40, TLR2, TDP2, MGMT, DHFR2, ADCY9, TCTN3, TMCC1, NDUFS1, USP40, FZD5, RBIS, ATP5IF1, EHBP1, BNIP5, STX17, CLRN3, SEPHS2, WASHC5, SWI5, PSMB8, SLC35F6, ACAD10, SGK1, CA13, TMEM253, ABCC2, CISD1, MRPL40, LAPTM4A, PGAP2
Column: 41467_2022_34687_MOESM5_ESM.xlsx-input_down-n_1013_genes_decreased_with_LT_p_0_05_both_235D_enteroids_and_Caco-2_cells
Caption: found that compared to either untreated controls or cells treated with a catalytically inactive (E**2**)  Supplementary Data 2

Genes (13): SLC7A9, LIMA1, CUBN, SLC5A1, ABCG2, ACE2, CD36, SLC11A2, PDZK1, SLC17A3, ABCC2, NHERF1, SLC3A1
Column: 41467_2022_34687_MOESM5_ESM.xlsx-GO_0031526-Unnamed_1
Caption: found that compared to either untreated controls or cells treated with a catalytically inactive (E**2**)  Supplementary Data 2

Genes (24): ESPN, MYO1A, LIMA1, SLC5A1, SLC7A9, ACE2, CD36, PDZK1, SAT2, DAB1, SLC3A1, SLC17A3, SLC11A2, ANKS4B, ABCC2, CUBN, EZR, SLC15A1, NHERF1, ABCG2, MYH14, EPS8, PLS1, MYO1B
Column: 41467_2022_34687_MOESM5_ESM.xlsx-GO_0005903-Unnamed_1
Caption: found that compared to either untreated controls or cells treated with a catalytically inactive (E**2**)  Supplementary Data 2

Genes (41): SLC17A1, CLIC5, CUBN, SLC5A1, SLC15A1, ATP6V1E1, STC1, AMOTL1, HAX1, ABCC2, NHERF1, AMOTL2, EGFR, ATP6V1B2, CD36, SLC5A12, ABCB1, STX3, SLC17A3, MARVELD2, SIPA1L3, P2RY1, MUC13, FRMD1, EXOC1, EZR, ATP1A1, ABCG2, PLD1, PDZK1, SLC7A9, SLC26A2, SLC23A1, CNKSR3, SLC17A4, MYO1A, SLC11A2, NAT2, MGAM, CYP4F2, PALS1
Column: 41467_2022_34687_MOESM5_ESM.xlsx-GO_0016324-Unnamed_1
Caption: found that compared to either untreated controls or cells treated with a catalytically inactive (E**2**)  Supplementary Data 2

Genes (27): SLC11A2, TPRN, LIMA1, MYH14, ABCC2, ABCG2, CDC14A, MORN4, CD36, CUBN, ACE2, ESPN, EPS8, ANKS4B, MYO1A, SLC3A1, SLC15A1, PDZK1, SAT2, PLS1, SLC17A3, EZR, SLC5A1, SLC7A9, MYO1B, NHERF1, DAB1
Column: 41467_2022_34687_MOESM5_ESM.xlsx-GO_0098862-Unnamed_1
Caption: found that compared to either untreated controls or cells treated with a catalytically inactive (E**2**)  Supplementary Data 2

Genes (50): SLC17A3, PLD1, STC1, AMOTL1, SLC11A2, PDZK1, MUC13, SIPA1L3, ATP6V1E1, ABCG2, EPB41L4B, AFDN, ATP6V1C1, DAB1, ABCC2, REEP6, MARVELD2, EZR, CNKSR3, CYP4F2, SLC15A1, SLC23A1, AMOTL2, EGFR, NHERF1, SVBP, SLC17A4, MYO1B, ATP6V1B2, SLC17A1, HFE, NAT2, MGAM, ABCB1, P2RY1, IFIT5, EXOC1, PALS1, CD36, SLC5A1, SLC7A9, CLIC5, FRMD1, HAX1, SLC5A12, SLC26A2, STX3, ATP1A1, CUBN, MYO1A
Column: 41467_2022_34687_MOESM5_ESM.xlsx-GO_0045177-Unnamed_1
Caption: found that compared to either untreated controls or cells treated with a catalytically inactive (E**2**)  Supplementary Data 2

Genes (875): MFNG, ARRDC3, NECTIN1, YBX3, CCT7, TMED10, SLC7A4, DPEP1, AGO2, HPRT1, HNRNPK, GLG1, PLEKHA5, PITPNC1, AHR, INTS13, ABCC5, MPP3, ESRP1, YY1, COQ2, SDCBP, CEACAM7, IL20RA, CYBA, CCNB2, SMS, TNFRSF19, TUFM, PDE7A, PITRM1, PITPNB, LAMA4, SEC11A, DCUN1D2, AP1S3, GPCPD1, RAB5A, TUBGCP2, SNU13, NOL6, ZNRD2, CHAC1, RHEB, ZNF438, CLPP, HEXIM1, PCMT1, S1PR2, SOX4, TMEM147, ZNG1F, AEN, ZFYVE21, RNASEH1, USP10, ISG20, PSEN2, EDN3, TKT, ST14, DCUN1D4, MARS1, FGF9, SMAGP, RPL8, NIPA1, RUNDC1, COQ8A, ZFP64, INTS10, CASTOR2, POLD3, COG5, LRRC8A, SIRAL1, RAP2A, RDH11, ITPRIPL2, CYFIP1, PRXL2C, RAP1GDS1, KAT2A, XBP1, DNAJB6, SLC37A3, ATAT1, TMEM109, AGR2, BRMS1, PSMD1, NADK, SEMA5A, CENPX, G3BP2, CKAP4, IGSF8, PLPP2, ADCY6, SARAF, RNF43, CEACAM1, HSD17B12, H2BC12, VPS53, ARHGEF3, RALY, H2BC15, MTHFD2, MOAP1, SLCO4A1, MAN2A2, MIS18BP1, ARHGAP21, STXBP5, SLC29A4, CALU, ITGA1, SLC16A1, CSRNP1, UCKL1, NGRN, MANBAL, ELP1, DTD2, NT5E, PHF12, NOMO1, GMPS, CD55, ST6GALNAC1, ZNF426, EIF4G2, TP53INP2, MPHOSPH10, GOT2, DPP8, IP6K2, FKBP5, SGTA, NAA25, PGM2L1, B4GALNT3, PPM1D, MFSD2A, ARRDC2, SPIN4, PLBD1, UBXN10, BTG2, PRKACB, SLC38A1, PRKAR1A, MMP10, SLC7A5, COX5A, TMC7, H2AC11, PRDX4, NAT9, LGALS1, REG4, SLC6A14, TC2N, DGKE, YOD1, TNPO1, GTPBP4, SPECC1L, IFT122, IP6K1, E2F4, TCIM, RANGAP1, SERPINE2, APEX1, ATP8B1, SAT1, INTS11, RAD1, HAGH, CLPTM1L, EIF3A, PTGR3, AHCY, CTNNBIP1, MELK, ATP13A2, LPCAT4, UBE2J1, IFRD2, MIMS2, FTSJ3, HDAC3, PPA1, ACOT9, HGSNAT, PHACTR1, TMEM9, TENT5A, TUBA4A, ITGA2, ATOH1, TBC1D14, KTN1, BORA, NOS2, ELAPOR1, ICA1, C17orf67, MTAP, TOP2B, TGS1, PSMD10, PRKCA, UBL4A, LRIG3, URI1, CHID1, GPAT4, TUBA1C, DNAJC5, LBR, KCNK1, NCCRP1, PCK1, MAEA, SQOR, RCL1, TUBB2A, KIAA0513, MCU, E2F2, RHCG, NDUFS8, POMK, SCNN1A, HOXA9, SRA1, S100P, MYO1E, APLP2, CEP85, SLC7A1, ADH4, FOSL1, FMNL2, CD276, GFOD1, PSME4, ZDHHC3, MYDGF, HYAL2, DDX11, HYOU1, KLHL42, SYNGR2, PHLDA1, ARHGEF7, SHC1, TFF3, DACH1, NET1, PRMT5, TSPAN14, EIF2B4, UCP2, SNTB2, FLAD1, CES2, CEACAM5, BUD23, SCAND1, DPYSL2, SIDT1, RPN1, DKK1, HMGA1, GEMIN4, PIEZO1, SLC43A2, TIGAR, PGGHG, ABHD2, CD9, KIF21A, SCEL, APEH, MLPH, ZBTB38, CSTF2, RALA, PLK3, SLC4A7, MAP4K5, SLC7A6, CSNK1E, PAQR5, RPP40, DUSP16, WDR43, DUSP6, TMEM117, NDFIP1, GFUS, IGFBP3, CDC6, CKAP2, FOXJ3, USP5, GNAI1, LMAN1, SEMA7A, NOP56, HARS1, YWHAZ, MRPS27, LRR1, VKORC1L1, IDE, XRN2, NT5C3A, SSR1, DDX56, PDLIM7, CDC20, SEPTIN8, TMPO, NRARP, CD24, DAG1, NRDC, NAV1, OPHN1, POC1B, BMP1, AAGAB, VCL, ETV4, IGF1R, ACACA, MRPS6, PRMT3, ARF1, ZNF587, MRPS34, MMP1, MLXIP, TPD52L2, GAN, IER3, HEATR5A, PLOD3, TUBGCP4, DDIT4, NAA15, TCN1, LRATD2, AMPD2, EIF3I, KRT18, TWSG1, KCNJ2, KRT19, RIPK2, MAP3K5, SHH, MBOAT2, LITAF, SLC25A38, CUX1, ARID5B, FGFBP1, PEDS1, CHD1L, CDC37L1, GOPC, SHISA5, MAPK1IP1L, CYTH2, DUSP14, YARS1, SYK, SPRY2, ADNP, ARL5B, CAPN8, SLC6A6, UBL7, ODC1, RTCB, FAM117B, ADRM1, NIFK, PUM1, SYNCRIP, STAM, SLC25A39, DHTKD1, CLIC3, LRRC59, CAMSAP2, UCHL5, IFRD1, SMC1A, MARCKSL1, TYRO3, UNC13B, HSPB1, PSMG3, SLC38A2, SRSF10, RASA3, TP53I11, TNFRSF10A, STRBP, KICS2, RND1, MFGE8, S100A4, H4C5, ITGB1, MCCC2, ERRFI1, AMIGO2, ZNF121, COTL1, SULF2, GALNT5, ARHGAP26, FAM107B, GRB7, KLK6, TAGLN2, STK26, RHBDD2, GCN1, FLII, PLXNA1, CCNY, UBE2T, SLC27A4, KCTD10, DLAT, H2BC4, CEACAM6, WDR55, TMEM165, PCNT, TPM4, GCLM, ERP44, EIF4G1, SQSTM1, PDE9A, AP4B1, MAPRE2, USP53, PIP4K2C, SERTAD1, PCID2, UQCRC1, STK38L, COLGALT1, DDX23, TAF6, SCAMP2, NAXD, ZNF697, SF3B4, BAG1, ARSD, SLC2A1, CXCL16, KPNA2, SAMD13, PFN1, FARSB, ZNF35, PRPF31, NHS, GLCCI1, ARL4C, MYO5C, STT3A, COX18, HSP90B1, TMEM43, GSKIP, TCERG1, WDR89, MRPS11, HMGB1, ZNF774, NELL2, CPNE1, HAS3, FGFR4, TMTC4, SUPV3L1, ZCCHC2, PYCR1, HTATSF1, KRT17, BRIX1, GGA3, IGFBP4, ADGRE5, STIP1, LYPLA1, FTSJ1, SAMD5, PIH1D1, TM9SF2, EFNB2, TFCP2L1, RETREG1, SPINT2, PRPF4, PLCXD1, ETS2, ERMP1, BID, CPM, ASPH, EIF2S2, LRPAP1, CLCF1, RCC2, ITGA6, CCSER2, KLHL21, AURKA, RAB10, NPLOC4, SPOCK2, RPS6KA2, CDC42BPB, CDH3, DUSP4, OTULINL, GARS1, NOSTRIN, BACE2, MMP15, SLC5A3, TGFBR2, ITM2C, ITGB5, PCDH1, PYGB, KPNA3, PDIA5, VASP, PDIA3, CXorf38, RCC1, TSPAN5, ZNG1E, RNASE1, MCM7, SOX9, FOXA3, PPP2R3A, ESYT1, BMS1, TIMP1, MRPL41, NUP62, SLC12A4, HYAL3, CCK, SRP68, TSC22D3, EPHA4, CHD1, DKC1, CYBC1, HSPA2, KCNN4, MYC, SLC36A4, EXTL3, MUC2, NOP58, WNT3, FAM81A, KCTD14, AARS1, PNMA1, SLC35H1, RHPN2, F11R, SMIM3, AREG, RNPS1, TRIM29, RAC1, NAA50, UBAC2, YIF1A, HSPH1, RIN2, EPRS1, FLT1, KANK2, IRGQ, PDE4D, HECTD1, GNB5, RPN2, PCLO, PLLP, AFG2A, PM20D2, EIF3J, PHKG2, UBE2H, GANAB, TTC17, TERT, RANBP6, STRAP, FASTKD4, DAAM1, EIF1AX, HSPA9, BTG3, EFNB1, TMED9, TFPI, LRCH1, MBTPS1, LUC7L, PRKCSH, CACNB2, HDAC11, SPINK1, GRIN2B, SYTL4, NIP7, PRPF38B, SELENOW, PA2G4, MIA3, EIF6, TCF25, RNF24, SEC13, HNRNPA2B1, CDK10, KDELR1, GREM1, SBDS, PITPNM1, TM2D2, GSTP1, GTF3A, RAB11FIP4, FHIP1A, SORD, MECOM, TMPRSS4, ABHD13, GRHPR, NTRK2, TUBB, FBXO22, POLR3E, GABPB1, TGIF1, FOXA1, FLOT2, TUBGCP5, MPZL1, BRD2, CBX3, PCIF1, USP9X, NIPA2, NDE1, MTFR1, ARG2, VWA5A, KDM7A, UBE2D1, ADGRG1, CAP1, TRIM27, TXNDC12, GLA, PHB1, EIF4EBP1, COA7, APRT, PARD3, POLR2C, H2BC5, MBLAC2, IMPDH2, MBOAT7, WDR77, MRPL3, CKS2, PPP2R2A, PIGU, BAP1, EDEM3, HBEGF, SDF2L1, IQGAP1, SGPP1, VCP, ERAL1, PDIA6, MPRIP, LGALS3BP, NBL1, SMARCA2, DNAJC10, NEK3, TANGO6, TXNIP, TMED3, S100A11, TPK1, SNRPB, HRH1, NR4A1, KSR1, SLC7A11, WDR45, PCED1B, GGA1, ST6GALNAC2, RBM14, MALSU1, G3BP1, TUBA1B, YKT6, MICAL2, LSM10, FERMT1, C8orf33, KIZ, CLIC4, C3orf52, ECT2, CTSC, NIBAN2, SERPINB5, RRM2B, HS3ST1, PLA2G4A, IARS1, BSG, GPRIN3, SH2D4A, ANKRD50, NEIL2, FER1L6, ZNF146, SMOX, ST7, H2AZ1, SH3PXD2A, AXIN2, ATP6AP2, DSTN, BNIP2, SDC1, POLDIP2, CREB3L1, TRIP10, PMPCA, AHCYL2, BIK, FAM3D, EPHA2, ZNF703, CDK6, HMMR, CLIP2, QTRT2, LTBR, WDR46, DAGLB, ARSL, ATP6V0B, VDAC2, NBEAL2, PLA2G4F, PGAP4, HUS1, TTC3, SMN1, TMEM123, SPTLC1, ABCE1, PARN, TMEM248, ARIH2, SMYD2, DOCK6, HDAC1, POLG, HLCS, PRSS12, DOP1B, SRPRB, CTNNB1, TMBIM6, TMEM170A, S100A6, CMTM4, EIF3G, HNRNPAB, HACD3, SCAMP1, QSOX1, ARHGAP32, EMC7, DDX21, HMGB3, GTF2F2, CXXC4, RAMP1, IDH2, EHD4, POLR1C, LARP4B, ST6GALNAC4, SCAMP3, NEBL, GNL3, SOAT1, JADE1, CDCA8, AKAP11, INTS6, TCP1, BZW1, STIM2, CTSV, LMAN2, ZFAND1, NETO2, TMEM70, CD99, SLC29A1, C1orf21, FAM135A, SRPRA, CRY1, TRAK1, BLTP2, GPRC5C, FASN, HERC4, METAP1, GPATCH8, GNA14, AIRIM, SPCS3, FUT4, ARFGAP1, UPP1, SAP30BP, CPSF6, PARP8, EXT2, C3orf70, PIAS3, HM13, KPNA1
Column: 41467_2022_34687_MOESM5_ESM.xlsx-input_up-n_877_genes_increased_with_LT_p_0_05_both_235D_enteroids_and_Caco-2_cells
Caption: found that compared to either untreated controls or cells treated with a catalytically inactive (E**2**)  Supplementary Data 2

Paper: PMC9653437
